Gene lists read by software from the paper's tables and supplementary files (Rummagene). Names were converted to human gene symbols, whatever the organism studied; row order is not kept.

Genes (6): BAG6, C6orf47, CLIC1, GPANK1, MSH5, PRB3
Column: ijn-14-1011.nxml--Groups
Caption: reached to 30–40 mm3, mice were administrated via injections (tail vein) as shown in **Table 1**  The method of dosage regimen (0.2 mL/mouse, caudal vein injection)G1G2G3G4G5G6G7

Paper: PMC6369847
